Paper: PMC12577214
Gene lists read by software from the paper's tables and supplementary files (Rummagene). Names were converted to human gene symbols, whatever the organism studied; row order is not kept.

Column: 11658_2025_806_MOESM10_ESM.xlsx-Sheet1-Supplementary_Table_3_Sequences_of_primers_used_for_qRT-PCR
Genes (22): COL7A1, FOXP3, GAPDH, HDAC1, HDAC10, HDAC11, HDAC2, HDAC3, HDAC4, HDAC5, HDAC6, HDAC7, HDAC8, HDAC9, SIRT1, SIRT2, SIRT3, SIRT4, SIRT5, SIRT6, SIRT7, TUT4

Column: 11658_2025_806_MOESM14_ESM.xlsx-Sheet1-Supplementary_Table_7_Predicted_targets_of_miR-92b-3p
Genes (288): AADACL3, ABCF2, ABI2, ABL2, ACOX1, ACSL6, ADAM10, AIDA, ALPK3, APH1B, APOBEC3F, ARHGAP31, ARHGAP5, ARID5B, ARPP19, ARRDC3, ATL3, ATP7A, ATXN1, ATXN3, AZIN1, BCAT1, BCL2L11, BDNF, BMPR1A, BRAF, BSDC1, C5orf24, CALM3, CCNJ, CCNJL, CD109, CD59, CDC42, CEP41, CFAP263, CHMP7, CHRM2, CLDN11, CNKSR3, CREB1, CREB5, CTNNBIP1, DCP2, DESI1, DIRAS1, DKK3, DNAJB12, DNAJC27, DNAJC30, DPF3, DPP8, DYRK2, EDEM1, EIF1, ELFN2, ELK4, ELOVL6, ESCO1, ESRRG, EVI5, EYA4, EZH1, FAM110B, FAM133B, FBXO32, FBXW11, FBXW7, FGF5, FILIP1, FKBP1A, FNDC3B, FNIP1, FNIP2, FOSL2, FOXN3, FOXP1, FXR1, G2E3, GCLM, GEN1, GHR, GIPC1, GIT2, GLIPR1, GLUL, GPD2, GPR180, GRAMD4, GRHL1, GRK5, HBS1L, HDAC9, HDIP1, HECW1, HERC4, HGF, HNRNPA0, HOXC8, HP1BP3, HYCC2, INSIG1, IRF1, ITCH, ITGAV, JOSD1, JUN, KCNC4, KCNJ3, KDM2A, KIF3B, LAMP2, LCOR, LIN28B, LIN54, LPIN1, LRCH1, LRRC8B, LSAMP, LUZP1, MAN2A1, MAP3K13, MAP3K2, MBOAT2, MCOLN2, MED28, MEF2D, METAP1, MITF, MMP16, MOAP1, MOCS2, MSRB3, MTDH, MTF1, MTMR10, MTMR9, MTPN, MYLIP, MYO1C, MYO5A, NAAA, NBEA, NFATC2IP, NFYC, NKX2-3, NMNAT2, NRF1, NRK, NRL, NRXN1, NUP43, NUTF2, OSBPL9, OTUD3, PANK3, PAPOLA, PARD3B, PCDH10, PCDH11X, PCDH11Y, PCYT1B, PDGFRA, PDXDC1, PDZD2, PEX26, PFKFB4, PHLPP2, PIK3R3, PIP4K2C, PLEKHB2, PLEKHM1, POLK, PPIP5K2, PPP1R12A, PPP1R37, PPP1R9A, PRDM16, PROX1, PSMA2, PTAR1, PUS7L, PWWP2A, QKI, RABGAP1L, RAD51B, RAG1, RAP1B, RAPGEF5, RBFOX1, RBM24, RBPJ, RFX1, RGS17, RGS3, RNF141, RNF157, RNF217, RNF38, RORA, RRBP1, RSBN1, RUNX1T1, SAMHD1, SAR1B, SBNO1, SCAI, SCARB2, SCRG1, SEC14L6, SEC31B, SERTAD2, SERTAD3, SESN3, SHOX, SIRT6, SLC17A6, SLC25A16, SLC25A32, SLC7A11, SLC8A1, SMIM14, SNN, SOCS5, SPEF2, SREK1IP1, SRPK2, SSBP2, ST3GAL2, STEAP2, STK16, STX7, TAF1, TAF8, TBL1XR1, TCF4, TEAD1, TECPR2, TEF, TIA1, TMBIM4, TMCC1, TMCC3, TMEM154, TMEM87A, TMPO, TMX4, TNRC6B, TNS3, TP63, TPMT, TRAF3, TRAK2, TRAM2, TRIP11, TRPM3, TTC39B, TTL, TTLL7, UACA, UBASH3B, UBE2G1, UBE2W, UGGT1, USP45, VAMP2, VEZF1, VEZT, WDR81, WWP2, XPNPEP3, XYLT2, YIPF4, ZBTB18, ZBTB40, ZBTB8B, ZEB2, ZFP37, ZNF217, ZNF24, ZNF419, ZNF486, ZNF530, ZNF586, ZNF616, ZNF667, ZNF721, ZNF813

Column: 11658_2025_806_MOESM15_ESM.xlsx-Sheet1-Supplementary_Table_8_Predicted_targets_of_miR-92b-5p
Genes (125): ACSF3, ADPRH, AGBL5, AHRR, AMER3, ANKS6, APBA1, AQP1, ARHGAP35, ARHGAP6, ARL10, ARL17B, ARMCX4, ASAH2, ATG13, ATP2B3, ATXN10, B3GNT3, BDKRB2, CACNA1C, CASK, CBX8, CDH3, CDSN, CEACAM3, CHD3, CHRNA2, CHRND, CLEC1A, CNNM2, CNTFR, CPAMD8, CSDC2, DDTL, DDX51, DTD2, DUOX2, ECE1, EPB41L1, EPHA7, EPHX2, ERVV-1, ETV3, FA2H, FBLN2, FOXP3, FSCN3, FXYD3, GABRA3, GFRA4, GID4, GJB4, GPNMB, GPX6, HAPLN4, IGF2, IL15RA, IL17RE, IL9R, INO80C, IQSEC3, KLK1, MAPK14, MARCKSL1, MIOX, MLPH, MOK, MROH7, NAA60, NEBL, NEURL1B, NKX6-1, NOS1, OLFML2A, ONECUT1, PHOSPHO1, PIK3R5, POLR2J3, PPARGC1B, PPP1R16B, PRKCG, PRMT8, PRX, PTAFR, PTCH2, RASGRP2, RASL10B, RAX, ROR1, RYBP, SECTM1, SERPINB8, SIAH2, SLC28A2, SLC5A5, SLC6A7, SLC7A10, SMAD2, SNX25, SOCS4, SPIN1, SPOCK2, STOX2, STX1B, SYNDIG1L, SYP, TBC1D16, TCP11L2, TFR2, TMED8, TMPRSS6, TMPRSS7, TPH2, TPP1, TRIM14, UGT2A1, USP10, USP7, WNT9A, XYLT1, ZDHHC22, ZFX, ZNF174, ZNF24, ZNF641
